Source: Rummagene, which extracts columns of genes from supplementary tables. Genes are given as human symbols even where the study used another organism, and not in the table's order.

Genes (7): MUC1 MSLN FOLH1 DLL3 CD274 TACSTD2 GPC3
Column: fimmu-16-1675807.nxml-Table_1-Targeted_antigen

Paper: PMC12571916
